Paper: PMC4831845
Source: Rummagene, which extracts columns of genes from supplementary tables. Genes are given as human symbols even where the study used another organism, and not in the table's order.

Column: pone.0153355.s004.docx-0-Specificity
Caption: minutes on ice with 50 μL of the following antibody-polymer conjugate cocktail (Table in **S1 Table**)  CyTOF Antibody Immunophenotyping Panel.(DOCX)  Click here for additional data file
Genes (21): CCR7, CD8A, CD4, KLRB1, IL3RA, B3GAT1, CXCR3, CD27, NCAM1, CD24, ICOS, CXCR5, CD38, CD28, CD86, CD14, CCR6, CD33, CD19, KLRD1, IL7R
